Gene lists read by software from the paper's tables and supplementary files (Rummagene). Names were converted to human gene symbols, whatever the organism studied; row order is not kept.

Genes (19): ADD3, APIP, ASB10, ATP8B4, CCDC70, CNGB3, CTNND2, GDF2, HLA-DRB5, HSPB2, KRTAP17-1, LYRM1, MCRIP2, NGFR, OR8B2, SDC4, SNX6, TOM1L2, ZIC5
Column: v1.xml-Table_2-Gene

Paper: PMC4690763
